Source: Rummagene, which extracts columns of genes from supplementary tables. Genes are given as human symbols even where the study used another organism, and not in the table's order.

Genes (273): ABTB2 ACSL1 ACVR1 ADAM9 ADAT1 ADCY9 AFF4 AKAP6 AMIGO1 ANKRD28 APC ARHGAP29 ARHGAP5 ARHGEF12 ARMCX3 ARSJ ASCC3 ASXL2 ATG2B ATXN1 ATXN1L BCAS2 C1GALT1 C6orf120 CALU CASK CBX6 CCDC47 CCNI CD44 CD59 CDK14 CEPT1 CFAP20DC CHD1 CHST14 CLCC1 CLCN3 CLDN1 CLDN12 CLSTN1 CPD CPEB3 CSDE1 CXADR CYB5R5 DAAM1 DCBLD2 DCUN1D3 DDX20 DENND5A DOCK7 DOCK9 DPY19L1 DPYSL3 DSE DYNLL2 ELK3 ELMOD2 ENAH ENO1 ENPP4 ERCC4 ESYT2 EXOC5 FAM199X FBN2 FCHSD2 FGF1 FIGNL1 FMN2 FN1 FNDC3B FNIP2 FRMD6 FYCO1 G3BP2 GBE1 GCC1 GEMIN5 GNA12 GNAO1 GOLGA4 GTPBP10 H6PD HDAC9 HIPK1 HIVEP2 HLTF HS2ST1 HSPA13 IGF2R IL13RA1 IL1RAP ILDR2 IPO11 ITGAV ITGB8 KCNQ5 KDM3A KIDINS220 KLHDC10 LIMK1 LMBR1 LMLN LONP2 LPP LTBP1 LUZP1 LYRM7 LYSMD3 MAGI2 MAGT1 MAN1A2 MAP3K13 MAP3K2 MEF2C MEGF10 MFAP3 MFN1 MFSD11 MGAT5 MIER1 MIOS MME MPDZ MPZL3 MTF1 MTM1 MTOR MUL1 NALCN NCAM1 NCAPD3 NCEH1 NEK1 NFIC NOG NOTCH2 NR1D2 NRP1 NUDCD3 NUP155 OSBPL6 OSMR OSTM1 OXR1 P4HA2 PADI1 PAFAH1B2 PAM PANK3 PANX1 PDGFC PDP1 PDP2 PFKFB3 PIGK PIK3C2A PJA1 PLAU PLCE1 POLR2B PPIL4 PPP1CB PPP4R2 PRICKLE2 PRKAR2A PRNP PSMD2 PTGFRN PTPRF PTPRG PTX3 PWWP2A PXDN RAB11FIP5 RAI14 RASAL2 RASSF3 RBL1 RFC1 RIF1 RLIM RNASE7 RNF144A ROCK1 ROR1 RPS6KA3 RRAGD RUNX1 SAMD4A SAMD8 SCARB2 SCRN1 SDC1 SEL1L3 SERTAD4 SETD7 SF3A3 SH3D19 SIPA1L1 SLC15A2 SLC20A1 SLC25A24 SLC9A6 SLIT2 SMARCA5 SMC6 SNAPC1 SNX29 SP4 SPAG9 SPRED1 SPRED2 SPRY2 SRPX2 SSH1 STARD13 STK39 STOM STX12 SUN2 SUSD5 SYT16 SYTL2 TAB2 TAX1BP1 TBC1D16 TBC1D5 TBC1D8B TBC1D9 TBCCD1 TBL1XR1 TEX2 TGFBI TIAM1 TMEM167B TMEM192 TMEM200A TMEM43 TRIM2 TRIM56 TRIO TRPM8 TSC22D2 TTC3 TTC9 TULP4 TWSG1 UBN1 UBR3 ULBP2 UTRN VANGL1 VKORC1L1 VOPP1 VPS8 WDR54 WWC1 XPR1 YIPF5 ZKSCAN5 ZNF12 ZNF354C ZNF41 ZNF426 ZNF430 ZNF678 ZNF791 ZNF829 ZNF844 ZW10
Column: Table_6.xlsx-RNASeq-top_git_genes-Gene_names; Table_5.xlsx-TCGA-top_hit_genes-Fold_Change-Gene_names
Caption: Click here for additional data file

Paper: PMC8201516
